Paper: PMC7923120
Source: Rummagene, which extracts columns of genes from supplementary tables. Genes are given as human symbols even where the study used another organism, and not in the table's order.

Column: cells-10-00442.nxml--Protein
Caption: method considering PCR efficiency. Sequences of the primers used for qPCR are listed in **Table 2**  Primer sequences used for quantitative real-time PCRß-ActinGAPDHß2MENPP1IL6Lamin B1FDPSHDLBPHMGCRIGFBP3LDLROPNPCYOXZMPSTE24GDF11
Genes (11): ENPP1, FDPS, GAPDH, GDF11, HDLBP, HMGCR, IGFBP3, IL6, LDLR, SPP1, ZMPSTE24
